Paper: PMC9485705
Source: Rummagene, which extracts columns of genes from supplementary tables. Genes are given as human symbols even where the study used another organism, and not in the table's order.

Column: JEM_20220514_TableS1.xlsx-96-gene_panel_list-Table_S1_Gene_panel_tested_in_the_transcriptomic_analyses_in_reconstituted_HAE
Caption: of the heatmap. Gene clustering distinguished ISGs (cluster 1) from proinflammatory genes (cluster 2; **Table S1**)  shows gene panel tested in the transcriptomic analyses in reconstituted HAE  Click here for additional data file
Genes (69): CCNB1IP1 HLA-DMB CCL4 CXCL9 IRF7 FAM89A IL6 TNF TBP SOCS3 S100A9 EIF2AK4 IL1A GADD45A C3 SOCS1 CD44 IDO1 HLA-DPA1 IL1B CD83 ARL14EP NFKB1 IL18R1 IRF3 CD74 IL18 NFKBIZ TNFSF10 TGFB1 ZBTB16 NFKBIA MX1 OAS1 IFI35 HPRT1 PLAAT4 POLR2A IFI44L TNFSF13B AHNAK TAP2 ZBP1 IFITM1 PCGF5 STAT2 SRC NFKB2 RPLP0 POU2F2 BPGM DYRK2 MDC1 IFI27 MERTK TNFAIP3 RELB IRAK2 PTGS2 DECR1 CDKN1A HLA-DPB1 JAK2 TDRD9 RPL19 OAS2 CCL20 BST2 HLA-DRA
